Paper: PMC7547352
Gene lists read by software from the paper's tables and supplementary files (Rummagene). Names were converted to human gene symbols, whatever the organism studied; row order is not kept.

Column: GRP2020-1798729.nxml--Name
Caption: III FIRST Strand synthesis kit (Invitrogen, Carlsbad, CA, USA). The following gene-specific PCR primers **Table 2**DNMT1DNMT3ADNMT3BP16hMLH1RASSF1Aβ-actin
Genes (6): MLH1 CDKN2A DNMT3A RASSF1 DNMT3B DNMT1
